Paper: PMC2774817
Source: Rummagene, which extracts columns of genes from supplementary tables. Genes are given as human symbols even where the study used another organism, and not in the table's order.

Column: v1.xml-Table_3-Human_Homologue
Genes (5): ETFA, GLUD1, LRPPRC, PDHB, SUCLA2
